Paper: PMC10685610
Source: Rummagene, which extracts columns of genes from supplementary tables. Genes are given as human symbols even where the study used another organism, and not in the table's order.

Column: 12864_2023_9825_MOESM1_ESM.docx-3-Gene_Name
Caption: positions was under 1%, and the GC content ranged from 42 to 56% (Table **S1**)  Supplementary Material 1
Genes (17): CCNE1, CHAF1A, COL22A1, DENND1C, FAM185A, FRMD4B, ITIH4, JAKMIP2, MED30, NAP1L5, NHLH2, NOL12, PRKAG1, RIPOR2, SCAF8, SHANK3, TOPAZ1
